Paper: PMC6941971
Gene lists read by software from the paper's tables and supplementary files (Rummagene). Names were converted to human gene symbols, whatever the organism studied; row order is not kept.

Column: 41467_2019_13817_MOESM4_ESM.xlsx-Sheet1-Unnamed_7
Caption: We integrated three different levels of large scale data (Fig. **1**)  Supplementary Data 1
Genes (796): TEX12, PLAAT3, MMP13, OR8H3, PHLDB1, CTSC, MAP3K11, MTMR2, CEP295, SESN3, SCN3B, B3GAT3, MAJIN, PDGFD, SHANK2, ATL3, PYGM, ZBTB3, CHEK1, TMEM218, ZFPL1, RTN4RL2, KBTBD3, CXCR5, ST3GAL4, CENATAC, ATG2A, NRGN, NXPE2, KDM2A, DCPS, EIF1AD, IFT46, OR5T3, MS4A6A, NXF1, OR6Q1, CTNND1, CD3G, OR5D18, MED17, DTX4, TMPRSS13, OR2AT4, STIP1, OR8G3, OR5D3, PCSK7, CTTN, DPAGT1, NPAT, CCDC87, SYTL2, CTSF, PTGDR2, CASP12, OR8U1, CLP1, OR8H1, INCENP, OR5J2, OR4D6, OR4C11, RBM14, OR10AG1, OR5AL1, STX5, SLC25A45, UBE4A, TBX10, PGA3, P2RY6, SLC29A3, OR5M1, TIMM8B, UBR1, MMP8, OR4C6, DLG2, ACER3, MYO7A, OR10W1, EHBP1L1, RAB30, EEF1G, TRPT1, SAC3D1, TMEM151A, MMP1, OMP, MAP6, MS4A5, TMEM138, LRTOMT, BBS1, OR8D1, OR4S2, FGF3, IZUMO1R, BEST1, HEPHL1, OR10G6, RCE1, VSTM5, ARHGAP20, HMBS, SYT7, ALKBH8, UVRAG, SIAE, CPSF7, HIKESHI, MACROD1, PANX3, OR5M9, OR5T2, TMEM126B, MS4A1, FXYD6, PGA4, VPS37C, CRTAM, GDF2, ZFP91, MUS81, NLRX1, CTSW, TRIM64B, LRFN4, FNBP4, FAM89B, KDM4D, RNF26, COA4, SCGB1D1, POLR2G, FGF19, BSCL2, FADS2, SIDT2, OR4P4, HTR3A, RBM4B, CASP4, PAFAH1B2, BIRC2, KCNE3, TAF1D, OR10S1, NCAPD3, KRTAP5-7, VEGFB, CADM1, SCYL1, OR5L1, OR5M10, ZNRD2, CYB561A3, NKAPD1, CWC15, HEPACAM, CLPB, CLDN25, MMP11, SLC22A11, OR4D10, OR5A1, CAPN1, OR8J3, OR10G9, NUMA1, TRIM29, ADAMTS8, IGHMBP2, MRPL49, TENM4, DCUN1D5, CEP164, OR8B4, POLD4, TSKU, NECTIN1, FLI1, POU2AF2, RAB6A, RNF214, NUDT8, OR5A2, SLC29A2, OOSP1, STX3, DDI1, CCND1, FADS1, TRAPPC4, GRIK4, RBM7, MS4A3, OR5B2, CFL1, RAB1B, BAD, COX8A, DAGLA, PPP1R14B, ADAMTS15, GANAB, CNTN5, MPEG1, CASP5, OSBP, KCNK4, KCNK7, CASP1, TMEM109, CNOT12, SCN4B, ZW10, ALG9, B3GNT6, NDUFS8, MRGPRF, LTO1, THAP12, CD5, PLAAT2, OR8B8, FLRT1, CD3E, SDHAF2, PHOX2A, FYRD1, OR5AK2, TTC9C, TCIRG1, APLP2, NDUFC2, SLC22A10, ESA4, APOA5, LAMTOR1, DIXDC1, OR8B12, C11orf68, ZC3H12C, DPF2, GRK2, OR9Q2, SDHD, OR5D14, UPK2, OR5I1, DEFB108B, ARHGAP42, SRSF8, VPS26B, PIWIL4, NADSYN1, OR8J1, MMP27, PAAF1, EMSY, RNF121, PTPRCAP, LIPT2, CBL, NUDT22, MPZL2, FADD, MEN1, PRG3, HYLS1, CPT1A, TIRAP, IL18BP, JHY, LPXN, MRE11, MPZL3, DDX25, BLID, PPP1CA, MED19, NAALAD2, TMEM179B, MMP20, BCO2, GAB2, PTS, GLYATL2, BRMS1, KRTAP5-10, PICALM, MOGAT2, MS4A4E, IL10RA, AQP11, TMEM134, APLNR, NAA40, CCDC86, TRMT112, APOA4, TMEM216, RPS6KA4, NDUFV1, RCOR2, GAL3ST3, OR8I2, ANAPC15, UBXN1, MAML2, CDCA5, RTN3, CEP57, LRRN4CL, HTR3B, FEZ1, CNIH2, XRRA1, TMPRSS4, GLYATL1, GRIA4, CARNS1, JAML, OR5L2, OR9G9, POU2AF1, TMEM225, CRYAB, OR4D9, ARL2, MMP10, PLCB3, OR8H2, ATP5MG, SPDYC, MS4A18, ANKRD49, OR9G4, OAF, RIN1, FOSL1, EED, EHD1, PGR, NCAM1, THYN1, OR9Q1, ALDH3B1, NPAS4, CD3D, ETS1, TMEM135, CARD18, PPP6R3, PLAAT4, WDR74, ACAD8, TMEM123, MS4A12, VWA5A, SCGB2A2, CABP4, ST14, GSTP1, CCS, NAALADL1, TRIM77, MMP7, PAK1, EFEMP2, PANX1, TRIM49D2, ZDHHC24, FOLR3, RAD9A, GLB1L3, THY1, OR10G7, ACTN3, OR1S1, OR5F1, OR10Q1, UBTFL1, P2RY2, CFAP300, SRPRA, HSPB2, SCGB1A1, ESAM, AHNAK, OPCML, BATF2, OR10D3, CDON, SPCS2, SLC37A4, CORO1B, OVOL1, RHOD, ZBTB44, SC5D, BIRC3, OR4C15, MCAM, PITPNM1, EML3, MTA2, VWCE, SLC22A12, ZP1, DNAJB13, PIH1D2, ATG16L2, FOXR1, OR5B3, PATE4, RAB38, RAB3IL1, SPA17, INPPL1, UBE2L6, ARHGEF12, ATM, PRDX5, TTC36, OR4D11, BSX, TRPC6, YAP1, CDC42EP2, HSD17B12, CEP126, TUT1, KCNJ5, KCTD14, PATL1, RSF1, OR5M8, GPR83, MRPL48, KDM4E, OR5B12, KLC2, OR5AP2, NTM, PCNX3, TECTA, MRPL11, ALG8, SLC35F2, FKBP2, TMEM132A, EXPH5, DDX10, FTH1, KMT5B, OR8U8, DRD2, OR4D5, FAM111A, SCGB2A1, DNAJC4, CCDC85B, OOSP2, DDIAS, OR4A16, OR4A15, CLMP, TSGA10IP, SLC22A6, SSH3, GAL, MS4A13, TMEM126A, MRPL21, OR8B3, MS4A2, ZPR1, DRC12, TRIM64, MARK2, ANO1, HSPA8, ARFGEF1, SERPINH1, KRTAP5-8, SLCO2B1, RBM4, NFRKB, DHCR7, NOX4, ARHGAP32, USP28, OR1S2, PATE1, NRXN2, C11orf86, ARAP1, RDX, VPS11, SERPING1, OR10G4, MRGPRD, LTBP3, FAM111B, TMEM223, ELMOD1, TTC12, PPFIA1, CHORDC1, B3GAT1, DLAT, OR8D4, SF3B2, PRSS23, CCDC88B, TMEM45B, TESMIN, ROM1, STARD10, PPME1, OTUB1, LGALS12, LRRC55, MSANTD4, FOXRED1, CHRDL2, STT3A, TMEM25, INTS5, OR10G8, MS4A6E, PPP2R5B, C1QTNF4, CCDC81, PGA5, NNMT, P4HA3, BARX2, CD248, CHRM1, TAGLN, CCDC82, PRG2, OR8D2, OR5W2, GPHA2, CWF19L2, ZFTA, APOA1, GRM5, OR8G5, SLC3A2, ROBO4, SPATA19, SLC22A9, MAP4K2, C11orf24, AMOTL1, OR5AR1, MYRF, ROBO3, DYNC2H1, SNX32, RELA, ESRRA, FERMT3, PCF11, FEN1, IGSF9B, H2AX, C2CD3, GLYAT, PDE2A, OR5B21, TBCEL, UNC93B1, TREH, YIF1A, FAM181B, NARS2, BANF1, SPINDOC, FIBP, SCGB1D2, C1QTNF5, OR5AS1, CREBZF, WNT11, TIMM10, BCL9L, CCDC83, OR4C16, AASDHPPT, HOATZ, P2RX3, CCDC90B, PPP2R1B, FDX1, FDXACB1, SLC22A8, OR5B17, OR9G1, OR8B2, OR9I1, BTG4, DEUP1, LRRC10B, SIK3, DPP3, GLB1L2, PRDM10, FADS3, ARRB1, RNASEH2C, PC, TOP6BL, RASGRP2, CD6, JRKL, SYVN1, RPS25, SMTNL1, PUS3, POU2F3, CST6, PACS1, OR8U3, AIP, ANKRD42, CHKA, SIK2, FUT4, CABP2, PLET1, VSIG2, ZDHHC5, HINFP, FZD4, CDC42BPG, TLCD5, INTS4, OR6T1, SIRAL1, KAT5, ABCG4, SEA, TBC1D10C, CATSPER1, ALDH3B2, DDB1, IL18, SELENOH, GPR152, KMT2A, OR5AN1, C2CD2L, LRRC32, TP53AIP1, ASRGL1, OR5M3, PKNOX2, PLAAT5, CNTF, OR8K5, KRTAP5-9, TYR, SSRP1, ACY3, OR8K1, BUD13, TPCN2, SCGB1D4, SLC22A24, YPEL4, FAM168A, ZNF202, TMEM258, TIGD3, EI24, SCN2B, MS4A8, SLC22A25, OR10V1, ARCN1, C11orf87, MFRP, UCP3, BACE1, SNX15, OR5D13, SNX19, NXPE1, SLN, FCHSD2, LAYN, KLHL35, CCDC89, POU2AF3, BTBD18, PGM2L1, SLC36A4, SIPA1, OR5M11, SLC43A3, MS4A15, MS4A4A, ZNHIT2, OR6X1, GDPD4, UBASH3B, SART1, KRTAP5-11, OR8A1, RPUSD4, ANKRD13D, TM7SF2, HYOU1, GDPD5, CUL5, SYT12, RELT, REXO2, MMP3, NXPE4, GUCY1A2, CLNS1A, MS4A14, TKFC, RNF169, SORL1, ACAT1, MS4A10, FXYD2, CCDC15, PELI3, MRPL16, KCTD21, FAU, THRSP, GRAMD1B, JAM3, MTNR1B, NEU3, OR5D16, ARHGEF17, TRIM48, TCN1, ZBTB16, FOLR2, SMCO4, DDX6, KCNJ1, SF1, HNRNPUL2, CAPN5, ANGPTL5, DSCAML1, SLC37A2, OR6M1, OR8G1, POLA2, CREB3L1, POLD3, RPS3, APOC3, TMPRSS5, OR8J2, FOLR1, ENDOD1, RPS6KB2, CDK2AP2, MS4A7, PRCP, LRP5, UCP2, USP35, ANKK1, USP2, KIRREL3, FGF4, PRPF19, OR5T1, SLC15A3, MMP12, DGAT2, DRAP1, OR8K3, TAF6L, FAM76B, SPTBN2, FAT3, CLCF1, NHERF4

Column: 41467_2019_13817_MOESM4_ESM.xlsx-Sheet1-Unnamed_9
Caption: We integrated three different levels of large scale data (Fig. **1**)  Supplementary Data 1
Genes (763): COL1A1, EFTUD2, KAT7, CNP, RAB40B, CDC27, KRT25, UTS2R, TMC6, FADS6, DGKE, MRPL10, ASIC2, TBC1D3H, MED24, CSH2, C17orf75, PYY, RAMP2, MRPS7, COG1, KRT37, SAP30BP, DBF4B, TMEM100, VMA12, CD300A, NME1, SUZ12, LRRC45, TRIM65, PRAC1, KRT222, HNF1B, AMZ2, CDC42EP4, SPAG5, NF1, ICAM2, GPATCH8, FKBP10, FAM171A2, MRPL12, WNT3, ARHGDIA, RPRML, CCL15, TEX14, PEX12, CSF1R, NME2, UBE2O, RETREG3, DHX58, SPMAP1, ORMDL3, SSH2, FBXO47, CD300LB, LASP1, NLK, SMARCD2, FN3KRP, RPL38, ABCA10, KRTAP9-4, ATAD5, HOXB6, PSMD12, KCNH4, TNFAIP1, COA3, AP2B1, RDM1, DLX4, PSMC3IP, KRT34, SGCA, CCDC137, PLXDC1, ITGB3, EIF1, NME1-NME2, DDX42, UNK, SCRN2, SLC2A1, QTGAL, MLX, CACNG1, NOG, CASKIN2, STAT3, H3-3B, KRTAP3-3, VTN, JMJD6, SPPL2C, TEX19, CCL14, SLFN14, KCNJ2, HAP1, CBX2, GALK1, KRTAP9-2, CSNK1D, MRM1, KRT9, MSL1, PCYT2, TTYH2, KRT26, IFI35, KRTAP1-1, KRTAP2-4, RHBDL3, KRTAP9-3, RNF213, SIRT7, CYBC1, GDPD1, WIPF2, RFNG, TSEN54, TBC1D3, RNF43, ZNF385C, ZPBP2, OTOP2, STARD3, SUMO2, KRT32, CPSF4L, TBX21, RAB37, USH1G, ATP6V0A1, NHERF1, SMURF2, MAPT, ARL17B, FOXN1, HCRT, ST6GALNAC1, LGALS3BP, ST6GALNAC2, LGALS9, CDR2L, TBKBP1, MMP28, HEXIM2, TMC8, NOTUM, SLC25A19, SYNRG, KRTAP2-1, TNRC6C, KRT35, EZH1, FTSJ3, CHMP6, SOCS7, TLK2, LSM12, CHAD, MMD, STH, FSCN2, PTMS, XYLT2, AKAP1, GRB2, RNF157, OSBPL7, LYZL6, RPL23A, LPO, TCAP, CSHL1, NFE2L1, SLC38A12, TAOK1, SCPEP1, RGS9, ACE, AXIN2, STAT5A, PRR15L, MYO1D, BCAS3, EVI2B, KRTAP3-1, WSB1, ATP5MC1, ARL4D, RHBDF2, LRRC59, DHX8, HOXB3, MXRA7, METRNL, PCTP, SLC38A10, KRTAP1-4, BLTP2, BAHCC1, GCGR, CBX1, PSMB3, TLCD1, PPP1R1B, ALYREF, ZNF750, SKAP1, MED1, MYO15B, MSI2, ITGA3, BIRC5, DNAAF19, PSME3, NACA2, SLC25A10, TAC4, RUNDC1, TK1, WBP2, RASL10B, CCL18, TSPAN10, KRT36, SMARCE1, HEXD, ATXN7L3, CD79B, TEFM, PROCA1, TEX2, SOX9, KRT23, ACTG1, CCL16, LIMD2, TMEM94, GAST, EPX, YPEL2, SECTM1, UBALD2, TMEM98, ACSF2, ACBD4, CANT1, HOXB7, NR1D1, KIF18B, MIEN1, MPP3, NDUFAF8, PHOSPHO1, JPT1, CISD3, DCAKD, KRTAP1-3, CCDC47, FLOT2, BECN1, WIPI1, SLFN5, RNF135, SYNGR2, PITPNC1, SLFN11, OXLD1, GGNBP2, AATF, CDC6, CCR7, GJC1, TMEM235, ZACN, AANAT, PGS1, BTBD17, CD300LD, PHB1, GRIN2C, TOP2A, CA10, ABI3, MRPL38, KRTAP4-9, RAD51D, MAP2K6, TRIM37, GIP, SPOP, SEBOX, PIP4K2B, HDAC5, STAC2, ACOX1, KRT33B, KRTAP3-2, BAIAP2, KRTAP4-5, CCL13, PPM1D, ARL16, MTMR4, KRT40, FAAP100, MBTD1, CCDC43, SNF8, ERN1, TBX4, RAB34, SLC26A11, MLLT6, BLMH, CD300LF, FBXL20, CCR10, MKS1, LRRC37A, SLFN12, TACO1, KPNA2, HOXB1, GALR2, ABCA5, CEP112, SMIM5, CWC25, ANKFN1, ABHD15, CA4, VEZF1, EIF4A3, ABCA6, USP36, SNX11, RPS6KB1, NAT9, MAFG, KRT16, HOXB13, GPRC5C, SRP68, CASC3, EFCAB5, PRKCA, SLC16A5, CBX8, KRT38, LIG3, UNC45B, KRTAP4-2, NT5C3B, MRC2, METTL23, OTOP3, PLEKHH3, LRRC3C, PTRH2, TBC1D3B, KRT19, TMEM97, FBF1, MPO, TBC1D16, GAA, ZNF830, MPP2, KAT2A, NXPH3, PRR11, CACNB1, RECQL5, NSF, MAP3K3, BRCA1, KRTAP4-7, DHX40, CCT6B, HGS, ANAPC11, GAS2L2, SGSH, KRT13, SLC25A39, KRTAP4-11, SP6, CBX4, EPN3, CCL11, ENGASE, HOXB5, STXBP4, CNTNAP1, IKZF3, DDX52, POLG2, FAM20A, CRYBA1, CDK5R1, WDR45B, HOXB8, PSMC5, GRB7, RBFOX3, TBC1D3C, VMP1, CCL4, SLC16A6, CDK5RAP3, TRIM47, VPS25, KRT28, EXOC7, SMG8, TP53I13, CCL3, C1QTNF1, DNAI2, NSRP1, RSAD1, KRT24, FNDC8, SPHK1, KCNJ16, CCL3L3, MYADML2, USP32, TNS4, COX11, KRTAP9-8, HEXIM1, WNT9B, TBC1D3D, SP2, CRLF3, DUSP14, TUBG1, BPTF, TTLL6, VAT1, SAMD14, RPL23, MRPL27, UTP18, KRTAP1-5, NEK8, GOSR1, TIMP2, NT5C, KRT15, GSDMA, SSTR2, EFCAB3, ARSG, HOXB2, LRRC46, BRIP1, SARM1, HLF, PRCD, ENDOV, GFAP, SPAG9, KRTAP9-7, CD300E, HROB, FMNL1, TBC1D3G, CALCOCO2, ARHGAP27, NUP85, CDK12, EVPL, TRIM25, PNPO, HOXB9, PSMD3, PGAP3, CCL8, FASN, SUPT6H, ACLY, COIL, SLC46A1, CYB561, DHRS11, KRTAP4-16, ANKRD40, HID1, DNAH17, MYO18A, DYNLL2, NAGLU, CCDC57, RND2, RPTOR, TANC2, CD7, NPB, KIF19, CFAP97D1, CEP95, SKA2, KRT10, ABCA8, MIF4GD, MRPL45, THRA, ACACA, RAPGEFL1, NLE1, KRT12, KRTAP4-6, IGF2BP1, IGFBP4, PSMD11, ARMC7, CACNG5, TRAF4, KRTAP16-1, HSD17B1, TSPOAP1, FN3K, NPTX1, KRT17, KRT39, CNTD1, GSDMB, TMEM132E, ITGB4, LYRM9, SPACA3, NBR1, TADA2A, CCL23, KRT31, ARHGAP23, SUPT4H1, CYTH1, METTL2A, PRKAR1A, KRTAP2-2, NAGS, AFMID, SPATA20, OMG, NEUROD2, KRTAP2-3, FZD2, RAD51C, MRPL58, GRN, PCGF2, ANKRD40CL, KRTAP4-1, DCXR, SOCS3, BCL6, MGAT5B, UBE2Z, LMTK1, OR4D2, DDX5, MYCBPAP, ODAD4, TMUB2, DHRS13, RAB11FIP4, TMEM106A, C17orf58, GPR142, KRTAP9-6, MTNAP1, NPEPPS, GNA13, PLCD3, UNC13D, FAM117A, RSKR, CUEDC1, NARF, DCAF7, ABCA9, RARA, STAT5B, SLC39A11, CCL4L1, GPR179, KRT33A, ARL5C, CARD14, G6PC1, GOSR2, NOL11, TUBD1, ENPP7, APPBP2, LRRC37A2, HSF5, PECAM1, GHDC, CCL5, KANSL1, LLGL2, ARL17A, SEC14L1, RUNDC3A, SLC35B1, KRTAP4-12, IFT20, CACNA1G, GH2, ZNF652, WFIKKN2, RAC3, PNMT, SRCIN1, ANKRD13B, QRICH2, STRADA, RPL27, NUFIP2, NGFR, PLEKHM1, TMIGD1, PYCR1, KRTAP9-1, ERAL1, CD300LG, NMT1, ASPSCR1, VCF1, CCL2, PPP1R27, FOXJ1, TMEM101, GH1, MED13, HOXB4, FOXK2, TAF15, KCTD2, POLDIP2, CD300C, MRPS23, SRSF2, KPNB1, CSF3, JUP, PHF12, EVI2A, CCL7, TBX2, DUSP3, AOC3, CSH1, RNFT1, SLFN13, SEZ6, MAP3K14, LRRC37A3, KRT27, SDF2, PVALEF, DUS1L, ASB16, P3H4, TEPSIN, KLHL11, NKIRAS2, SCN4A, NOS2, CAVIN1, P4HB, COASY, ITGA2B, PRPSAP1, CACNG4, KRTAP4-8, KIF2B, ERBB2, PPP1R9B, HELZ, ETV4, TUBG2, CCDC40, SLC6A4, KRTAP4-3, MYO19, ZNHIT3, PDK2, TOB1, WNK4, SOST, UBTF, MEIOC, PIGW, MEOX1, HSPB9, FDXR, ATP5PD, GNGT2, CCL3L1, DNAJC7, KRTAP17-1, DLX3, SDK2, PPY, GGA3, KRT20, TMEM92, MILR1, OGFOD3, G6PC3, COPZ2, PPM1E, B4GALNT2, LRRC37B, LUC7L3, CCL4L2, KLHL10, RFFL, GPS1, RHOT1, C1QL1, AOC2, ADAM11, CORO6, MAP2K3, SRSF1, ABCC3, TBC1D3F, KRTAP9-9, KCNH6, RAB5C, PRAC2, OR4D1, KRT14, PDE6G, CYGB, SLC16A3, EME1, SLC4A1, TRNT1, KRTAP4-4, AARSD1, CRHR1, UTP6, CCL1, UNC119, FAM222B, HIGD1B, INTS2, TBCD

Column: 41467_2019_13817_MOESM4_ESM.xlsx-Sheet1-Unnamed_11
Caption: We integrated three different levels of large scale data (Fig. **1**)  Supplementary Data 1
Genes (20): GPR153, TAS1R1, KLHL21, HES2, PLEKHG5, DNAJC11, ICMT, THAP3, TNFRSF25, NOL9, RPL22, RNF207, CAMTA1, ESPN, ZBTB48, PHF13, KCNAB2, ACOT7, AJAP1, CHD5

Column: 41467_2019_13817_MOESM4_ESM.xlsx-Sheet1-Unnamed_13
Caption: We integrated three different levels of large scale data (Fig. **1**)  Supplementary Data 1
Genes (71): HBP1, STARD4, ETV1, UBALD2, ARID2, FRZB, ALDH6A1, RGS16, YPEL2, ETV5, SLC7A5, PPEF1, KLF7, TUBB6, CCNE2, YPEL4, DUSP4, LRP8, CXCR4, HSPA5, ENC1, VGF, CCNG2, KLHL24, RET, BMF, NABP1, SLC7A11, SGK1, GKAP1, RHEBL1, MFSD2A, SHROOM3, GEM, SPRY4, SPRY2, STRA6, PIK3C2A, BRI3BP, PNO1, DUSP6, SESN3, SH2B3, NBR1, FRAT1, DUSP5, GFOD1, GLCCI1, KLF9, YPEL3, VIP, CHST11, BAALC, TP53INP1, MAFF, ELK3, SPRED2, NFIA, FOXP1, NAA50, ARHGEF7, PDCD4, CYB561, PCMTD1, PI15, TPM3, NEK7, ESRRG, PTPRE, EGR1, SEMA6A

Column: 41467_2019_13817_MOESM4_ESM.xlsx-Sheet1-Unnamed_15
Caption: We integrated three different levels of large scale data (Fig. **1**)  Supplementary Data 1
Genes (840): SPRED1, MANEAL, SMAD3, RECK, KIRREL1, REEP1, PLEKHA2, IRS2, GDAP1L1, NRCAM, SSR1, ATP6V0E1, LRRTM2, H2AC6, ABCA3, PDE7B, KLF7, RGS5, CYFIP2, DIABLO, JAK1, WWTR1, HLA-C, KDM5B, HNMT, NSG2, LGALS1, ARHGAP1, HEXB, PDLIM1, HLX, NEFL, SASH1, MYDGF, CPED1, NOL4, CTNNA1, CMTM6, LOXL2, ARK2C, NCS1, ATP8B2, PLPPR5, PAPSS2, CKAP4, EPS8, BNC2, KDELR2, NRP1, SPARC, RTN1, KDELR3, MBTPS1, SERPINE2, POLB, CETN2, CENPU, QKI, PPP1R9A, HS3ST3A1, LHFPL6, TMEM87B, MGAT2, PHTF2, SERP2, SLC39A14, SUCLG2, IFI16, ERRFI1, ZNF738, MAN2A1, OLA1, FBLL1, GLCCI1, EML6, MBNL1, GPR27, SCAMP5, DLK1, SETD7, CD63, GJA1, GPR137B, DKK1, ICA1, RIN2, ITGAV, CLASP2, SLC30A7, LSM3, POPDC3, CHGB, CAPN2, CAPN6, NANS, PDE3A, PRPH, TMEM97, AKAP12, SLIT1, YAP1, ENO2, PPP2R3C, DDC, FKBP14, TNMD, TOR1AIP1, NGRN, IGF2R, KCTD12, TFPI, CBFB, FKBP1B, SLC10A4, STMN4, CCDC167, LTBP1, ZNF704, BTN3A2, SYNJ2, FBN1, LIX1L, MCM7, CRISPLD1, APOE, L1CAM, HMGA1, FAM3C, FZD1, EYA1, ABLIM1, DPY19L1, RFC4, MYL12A, IL6ST, LAPTM4A, AP1S2, MYRIP, KIF13A, AKAP1, RUNDC3A, PHYHIPL, FAM107B, DMD, COPA, MAPT, SVIL, DCAF6, FBXO8, FAM114A1, NFIL3, ADAM9, FSTL1, MCM2, DDOST, RGL1, CFI, CYBRD1, ZNF195, FGFR1, NRSN1, C14orf132, PRDX6, TRIL, ITM2B, FAM43A, SEC14L1, AEBP1, DNAJC10, RALGDS, CDCA5, PTPN14, COL3A1, ROBO1, ARMCX2, ZNF24, TNFRSF1A, NES, EVA1A, TMEM108, SLIT3, COL4A2, TH, PLSCR4, EHD2, A2M, TUB, SSR3, GAL, NANOS1, ITGA10, MAGI3, SEL1L3, CCN1, HOMER1, LRRC17, KANK2, SYNPO2, TOX2, CDH11, RAP1B, JCAD, NELL2, TMEFF2, SPCS3, KLC1, CILP, RET, JPT1, TUBB2A, TRAP1, PLEKHH2, NUF2, ATP1B1, CAVIN1, CERK, LEPROT, STRA6, BOC, HYOU1, LMNA, SOX9, ELAVL1, DNAJC1, BGN, ITGA4, DCX, HLA-F, COL27A1, IGFBPL1, TRAM1, CYGB, ANTXR1, PNMA2, DACH1, FAM241A, FAT1, POLR2L, LRRC8C, MAGT1, GSN, EGFR, PPIC, HIPK3, DNER, CRTAP, NCOA7, MTCL1, NICOL1, TXNDC12, SNAP23, CD164, SDF4, MYBL2, HNRNPA0, DPYSL5, ACTA2, ARL4A, EMP1, FAM163A, CKB, RAB33A, RGS10, HSPA5, SEC11C, ZNF711, ATP6V1B2, RNF157, P4HA1, SYT1, SCG3, CREB3L2, MMP2, INSM2, NELFCD, MRPL48, RAB31, ZWILCH, TDG, RBMS1, DNAJC9, PDGFC, CEP44, NEFM, PBK, RAP1A, LEPROTL1, PEG3, QSOX1, ATXN1, CCNI, PHLDA3, CD200, SLC16A4, L3HYPDH, SNAP25, RBMS3, BEX2, TUBB6, PTBP1, RGS3, MSI2, DUSP14, RHOJ, NPTX2, GPR22, CDC42EP3, ELAVL4, EEF1A2, SLC30A1, MAP1B, ALK, TBPL1, PLAGL1, BMP5, NBR1, RTN2, SIX1, SLC35F5, MAP6, PTGER4, TMOD2, DNAJC3, RNFT2, TSPAN7, TPM1, MBD2, ASCL1, CACNA2D2, ANXA6, NALF1, NUSAP1, TNFRSF12A, NCAN, FKBP4, UNC79, ASRGL1, COL6A3, KIF21A, CLGN, GATA3, MYO5A, ATCAY, MCM6, PHOX2A, SSBP4, GDI1, TSC22D3, EIF1B, EML4, GDAP1, PHF21B, MGST1, PBX3, GDF15, FZD7, SYPL1, ELK4, FIGNL1, LMAN1, ITGB1, BEND4, MMD, OGFRL1, CPS1, HS6ST2, EXOC5, TUBB2B, ISL1, DUSP6, SERPINH1, EXT1, CDKN3, SCPEP1, BIRC5, B2M, TENT5A, CHML, PIK3R1, FBN2, PEA15, PRCD, SINHCAF, ASPH, CTSO, INO80C, PKIA, C1orf54, NQO1, TRIM5, DKK3, UBE2C, PRC1, CDKN2C, ZCCHC24, NPC2, SHD, KIF2A, TNC, INSM1, SYDE1, ZNF91, GALNT10, CMTM3, MXRA5, NIBAN1, ATP6V0E2, DDR2, CBLB, SDC4, THSD7A, PHLDB2, LMO3, PDIA6, PDIA3, FNDC3B, DPYSL3, TSC22D2, ITPR1, FLNA, IGSF3, TUBB3, EDNRA, ERLIN1, ACVR1B, FOXO3, CELF2, PRDM6, CHRNA3, FUCA2, CRACD, RAB13, TBC1D30, NAP1L5, PROM1, H1-10, TPM2, GAS2, EVL, EGR3, FAM169A, TPBG, ROR1, TMEM50A, STEAP1, APP, PLOD3, INA, SFT2D1, RBBP8, COL6A2, MYEF2, RUFY3, EEIG2, TRAM2, AMMECR1, LRP10, VCL, FAM171B, F2RL2, BMP7, CNN3, ELK3, RNF144A, SYT4, TNS1, GNS, MAML2, SQSTM1, COL11A1, CXADR, STAT1, GNG12, NET1, FEV, JAM3, TFAP2B, NMNAT2, CEP15, CACNA1B, RNH1, HK2, NCAM1, PCOLCE2, POSTN, ARL1, PRDX4, COL1A1, ELF1, MICAL2, SEMA3C, CENPV, SIX3, VIM, CALU, EPHA3, PLOD2, SCRG1, NOTCH2, BEX1, ATP2B1, PPM1E, MEOX2, LIFR, TSPAN4, GNAI1, CHGA, INSIG1, TFE3, C1orf198, SGK1, NSG1, LHX8, ZNF217, SCN3A, ADAMTS5, RIMS3, ATP10D, HSP90B1, TGFBR2, RRBP1, COL5A1, TSPAN13, DUSP4, SATB1, FZD3, PALLD, TWSG1, OLFML2A, KNSTRN, CFH, ETS1, GLDC, PXDN, NR3C1, KIF15, OLFML2B, PTPRK, LIN28B, COL12A1, ACAP2, MYLIP, ATL1, ZFTA, TAGLN3, IGFBP6, GGCT, ELAVL3, PARP6, EFEMP2, ADAM19, CTSB, OLFM1, KLHL23, GAS1, SBK1, PDK1, PLS3, CRABP2, DBH, LUZP1, DESI2, FN1, PCDH18, RIMBP2, FMOD, SRPX, BAG3, ADGRE5, TM4SF1, STMN2, RIT1, PLPP1, TCF7L2, PIAS3, KLF13, PEAK1, SLC38A2, RPS6KA2, TM9SF2, PHPT1, GGH, ANK2, PCSK5, RAB29, UBE2T, PLK2, ANKRD46, GATA2, ARL6IP1, KIF5C, NAPB, EDEM1, RBP1, SIX4, GPC6, SPARCL1, SHROOM3, SHC1, CTDSP2, PRIM1, ESRRG, ACTN1, GLRX, DUSP5, IL13RA1, IGFBP5, DNAJC6, FABP6, KLHL13, EXTL2, FHOD3, TJP1, ENAH, HEY1, GRB10, ID1, FAM167A, FAXC, WNT5A, AUTS2, NPY, CXCL12, IFITM2, LIPA, EGR1, PLXDC2, CALD1, STK38L, RNFT1, TMEM178B, SHC3, TENM4, REST, ITPRIPL2, VRK1, ID3, NPTN, ENDOG, RANBP1, ACOT7, PRCP, TUBB4B, HSPB1, TCEAL7, CADM1, LAMP1, GPX8, GNG4, SPATA20, DPYSL2, CD44, PRSS3, DLX1, NFIA, CRMP1, MAPK8, NFIC, FAM120A, HIBADH, TMOD1, ANP32A, ARHGEF7, WIPI1, ABRACL, NARS2, MOB1A, ACADVL, AHSA1, CSE1L, ATP2B4, LAMC1, AJUBA, GDPD1, CAMSAP1, PPIB, HTRA1, CYP26A1, H2BC12, ALDH1A3, RGS17, PTGFRN, CD59, RUNDC3B, MYL12B, NBEA, TMTC4, ABCB1, ARHGEF40, GABRB3, TIMP1, FOXM1, TACC2, PLSCR1, COL6A1, DSE, CRELD2, CXCR4, SOSTDC1, STXBP1, LYN, SV2C, LPP, MSH6, HES6, CLIC4, PYGL, UGDH, MXI1, CSRP1, DNAJB1, NID1, MRC2, SCG2, IQGAP2, C6orf120, SLC38A6, ZNF22, ELAVL2, ZFP36L1, COL5A2, SKIL, PTS, PDIA4, THBS1, COL4A1, NNAT, LAMB1, ANXA2, LASP1, PTN, FZD2, CETN3, CTSC, FLRT2, PON2, DLX2, RHOC, HES1, NEK7, GORAB, ZNF536, PTPRG, SNAI2, KCNK2, GMNN, ANXA5, IFITM3, AGTPBP1, DAPK1, SPRY1, ADAM22, CCDC80, CRH, SDC2, PRRX1, SFT2D2, GAP43, ANXA1, ST3GAL6, NID2, RNF150, PPT1, MAP2, ADGRB3, ARPC1B, LSM4, CCP110, GRN, TIAM1, KIDINS220, DTD1, GCH1, SNAP91, POGLUT3, ZNF512, ACTL6B, SLC35G2, TTC8, CCSAP, STAT3, MGP, F2R, QDPR, UCP2, REC8, SOX11, ERBIN, DDX39A, SEMA3F, KIF1A, HLA-B, LITAF, KLF6, TGFB1I1, FIBIN, KLF4, UAP1, FSD1, ADGRG6, SDCBP, KDM1A, RRM2, GABRR1, ADCYAP1R1, GNB1, EMILIN1, HLA-A, ITM2C, CREG1, KLF10, PXDC1, MEOX1, TMBIM4, MEST, PHOX2B, TMED9, S1PR3, BMPR1B, SURF4, MANF, OSTC, WLS, CCND1, LATS2, NUDT11, SH3BGRL, SPRY4, CYFIP1, FILIP1L, RCN1, OLFML3, GRIA2, DLC1, HAND1, PRSS12, TMEM263, MYADM, GRK3, RAB6B

Column: 41467_2019_13817_MOESM4_ESM.xlsx-Sheet1-Unnamed_17
Caption: We integrated three different levels of large scale data (Fig. **1**)  Supplementary Data 1
Genes (29): NR0B1, NR2F2, NR2F1, RARB, NR1D2, RXRB, NR1H3, RARG, NR1D1, HNF4G, ESR1, NR3C2, THRB, PPARG, NR4A2, PPARA, NR6A1, NR2C1, NR1H2, RXRA, RARA, PPARD, VDR, NR2C2, ESRRA, THRA, NR4A1, NR3C1, NR2F6

Column: 41467_2019_13817_MOESM4_ESM.xlsx-Sheet1-Unnamed_19
Caption: We integrated three different levels of large scale data (Fig. **1**)  Supplementary Data 1
Genes (5): SCG2, TUBB3, NTRK1, TH, MAP2

Column: 41467_2019_13817_MOESM4_ESM.xlsx-Sheet1-Unnamed_21
Caption: We integrated three different levels of large scale data (Fig. **1**)  Supplementary Data 1
Genes (42): AKR1C1, CLSTN1, MAP7, WSB1, CAMTA2, EPB41L3, NME1, MCM2, EPHA5, PTN, INPP1, EPN2, MAPT, CADM1, ULK2, HIVEP2, DPYSL3, PAICS, SLC25A5, PLAGL1, FYN, TYMS, PMP22, NRCAM, DDC, NCAN, CDCA5, NTRK1, SNAPC1, ODC1, PTPRN2, BIRC5, SCG2, MYCN, PRKCZ, CDKN3, MRPL3, PRKACB, GNB1, ARHGEF7, ECEL1, AHCY
